Gene lists read by software from the paper's tables and supplementary files (Rummagene). Names were converted to human gene symbols, whatever the organism studied; row order is not kept.

Genes (13): DUSP6, SLC25A4, DUSP4, THBS1, CDK9, LRP5, PLK1, TAX1BP1, DUSP1, CYLD, ARRB1, AK4, CXCL12
Column: 41598_2023_Article_31326.nxml--Name
Caption: transcripts of the dual specificity protein phosphatase (DUSP) family, namely DUSP1, DUSP4 and DUSP6 (log**2**)  Genes associated to inflammation and cell deathDUSP1DUSP4DUSP6AK4SLC25A4CYLDTAX1BP1PLK-1CDK9ARRB1CXCL12LRP5THBS1

Paper: PMC10017704
